Gene lists read by software from the paper's tables and supplementary files (Rummagene). Names were converted to human gene symbols, whatever the organism studied; row order is not kept.

Genes (84): PDGFD, PYY, CCL11, LCN12, FGFR1, PLXNA1, PLAU, SLC11A1, GUCA2A, SPP1, NR3C1, TPM2, CSF1, BMP3, CCL3, PI15, IL6ST, DES, BID, FGF2, NRP2, LIFR, TEK, ADA2, AHNAK, PTN, RBP5, CHGA, CRIPTO, OLR1, CSF1R, PIK3CG, FABP4, EDNRB, FGF7, S1PR1, A2M, PDGFRA, PDF, TLR1, FGFR4, NPR3, PRKCB, OGN, ACKR1, VIPR1, TNFSF12, LCN2, PLXNA3, SCG2, MASP1, NMB, CHP2, ZC3HAV1L, IL16, NPR1, CSF2RB, LTB4R, AKT3, CCL21, EDNRA, CD4, OSM, GREM2, IL10RA, GCG, FCGR2B, VIP, CXCL12, TAFA5, TNFSF4, BTK, PTGER3, COLEC12, SLC22A17, SLIT2, LEPR, PTPRC, NGFR, ANGPTL1, SEMA3G, CMKLR1, AQP9, PIK3R5
Column: Data_Sheet_1.docx-0-IR-DEGs
Caption: analysis and obtained 483 pairs of IR-DEGs-DELs, which included 187 IR-DEGs and 53 DELs (**Supplementary Table 1**)  Click here for additional data file

Genes (98): EREG, BID, CSRP1, CD209, PLXNA3, PDF, ANOS1, VEGFA, GREM2, LCN12, CXCL12, GHR, NPR1, SOS2, MIF, INSL5, LEPR, OLR1, COLEC12, SAA2, CXCL2, CCL13, CHGB, SECTM1, CDK4, CSF2RB, HMOX1, SEMA3G, S1PR1, IL10RA, PIK3CD, FGF2, EDNRA, CD4, FABP4, FCGR2B, DES, LTB4R, PTPRC, CSF1, VIP, S100B, FABP6, IL6R, PI15, BTK, PTGER4, CXCL3, PTGDS, EDN3, SEMA6D, ACKR1, CD79A, NRP2, CD79B, NGFR, CCL11, GUCA2A, CD1D, CHGA, IL6ST, PTN, TG, FAM3D, PIK3R5, FGFR4, PLAU, MASP1, PTGER3, INHBA, CCL20, PLCG2, CMTM8, SLC11A1, NPR3, CCL19, CCL28, CHP2, BIRC5, ACVRL1, CMKLR1, CCR7, RBP5, PIK3CG, CD22, AGT, TAFA5, TLR1, PLXNA2, ADA2, CRIPTO, LIF, IL16, CD48, IL1RN, NR3C1, PRKCB, RSAD2
Column: Data_Sheet_1.docx-0-IR-DEGs_1
Caption: analysis and obtained 483 pairs of IR-DEGs-DELs, which included 187 IR-DEGs and 53 DELs (**Supplementary Table 1**)  Click here for additional data file

Paper: PMC8299306
